Paper: PMC10850102
Source: Rummagene, which extracts columns of genes from supplementary tables. Genes are given as human symbols even where the study used another organism, and not in the table's order.

Column: 41598_2024_Article_53578.nxml-Table_1-Upstream_Regulator
Genes (19): DICER1 SAV1 KDM5B GPS2 TIA1 NR3C1 SPRY2 PDX1 COP1 INSIG1 CITED2 COL18A1 DNASE2 PRKAA1 CREM SERPINF1 CD38 TNFAIP3 TP53

Column: 41598_2024_53578_MOESM2_ESM.xls-Supplementary_Table_2-Supplementary_Table_2_Predicted_upstream_regulators_molecular_type_and_target_molecules_in_P_vs_NB
Genes (1546): DPAGT1 SCYL2 GLB1 PRKCA RETNLB PTGER2 CCND1 PDGFC MYD88 NF1 PRKCI MYB GNAS ACTN4 SBDS PTHLH CEBPA IL1B GJA1 KRT17 TFE3 AKAP8 BMP2 PLXNA4 CALCOCO1 KDM4A ITGAM EIF4EBP3 NEK7 FOXP4 REN PPIF ILKAP S1PR4 CFH CCR6 PRKCD NR2F1 MEF2C INS BHLHE40 SOX2 ZC3HAV1 MED7 MAP2K4 NRAS GNA14 IGF1R FEM1A STAT1 AKT1 LIN28B HVCN1 IL19 RDH5 FTO VCAN SHH BRMS1 CD40 CYP27B1 WBP2 TBX5 EGR2 HEXIM1 ETV5 ADCYAP1 DSCAML1 DIRAS3 VGLL3 CHADL HADHA SLC6A1 SOST EBF3 SRA1 NRIP1 NCOA2 SORT1 MAVS MYH6 IRX5 TREM1 ULBP2 TLL1 ID2 SAV1 TNFSF14 PPRC1 NRG1 ZNF32 RORA KDM3B LAIR1 GAST DYSF MMP8 HAS2 NTN1 USP22 S1PR1 IRF2BP2 MTO1 BATF3 IL4 ACVRL1 UBE2I IL18BP ADAMTS18 BICRA LTBP4 FLT4 GNAI2 LIF HMGB2 FA2H IL13 STK38 DUSP22 SI MMP3 EZH2 NRXN1 TRPC3 ABCA1 IGF2 NME1 CD46 PXDN ATP2A2 STAP1 TLR4 EGR3 CLDN7 ATP8A2 PTOV1 EFNA5 IL12A RTKN PRDM5 SPP1 ADCYAP1R1 APBA3 ZNF613 PGF FOSB PMS2 IDH2 LY6K CDH3 DNASE2 BCAP31 ZNF746 AQP11 ACOX1 GH1 BDNF GPR84 MDK SUPT16H PLAUR MORF4L2 IRF4 NTNG2 TFPI2 OLR1 ARL5B KLF1 FOXP3 EIF4EBP2 SURF4 TRG RDH8 GHRHR HOXA13 DRD2 DGKZ SMAD7 GRIP1 ABCA4 DEFB114 NCF4 PRDM1 SH2D1B MED11 SQSTM1 IRAK3 CCL2 SOX9 SCRIB ESR1 HMGB1 EFNA1 IFIH1 ADAM9 FGF21 SPTLC2 RPS6KB1 SERPINA6 SERPINE1 MMD PCDH11Y IGF1 CAMP ATP6V0D2 DNMT3A PIM2 ELOVL3 SYVN1 CREBBP GNAZ WNT4 PTPRU NPPC GPR174 NKX1-2 NR2F6 RCAN1 ESR2 SOX3 EDN1 ATP4A PPP1R3A AHSG IL25 TP73 KLHL9 FOXL2 HOXC6 PPP3CA RARG GPER1 CRTC3 TRPC1 HDC INTS11 SATB2 SLAMF6 AGK TICAM1 GUCY2C NFIL3 IL10RA TENM1 LASP1 CCL18 RAG2 POLE2 EGF CD36 BSCL2 RIPK2 FGF7 FKBP10 TLR9 MAPK8IP1 NEDD4 IL5 MTDH WNT1 TSHZ3 HDAC1 PTPN6 HLA-DRB1 PTPN2 CISH RGS4 FLT3LG SOX18 PLCE1 EFEMP1 FABP4 KLHL13 LIPE STAT3 CCDC62 KLF6 VWA8 HNRNPA2B1 IL18 ZMYND8 ITGA4 XPO1 STK11 HSF1 GDF2 SPARC NR5A2 PLCL1 KDM3A NR1H3 CIC GDF9 NKX6-1 CD9 PHLPP2 ARID2 FREM2 ELAVL1 MAPK3 ALOX12 RARA CD3E RPS6KA5 TNFSF9 CTBP1 KDM8 PRF1 MED14 LEPR SOCS3 TBX20 ANXA7 FOXO3 NAMPT PEA15 CYP19A1 PLD4 ZNF521 MIF NEDD9 SENP7 EGLN1 CDC42 PTEN SFTPA1 SPZ1 STAT4 TCF3 SIRT1 HNF4A ERBB4 RXRA APC PRKDC CTSG FGF19 BICRAL TIMP1 TNIP3 FGF8 IFNLR1 GATA3 HDAC5 CHUK ELF3 PGLYRP4 CD40LG PARPBP KRAS ZNF750 CDH13 AIMP1 POLR2A IRS1 SOCS2 SMAD2 PARP1 SMAD3 PLAU FOXR2 TG PRKAG3 NOTCH1 IL2 ABCG1 SMARCA4 MLX ITPR2 TXNRD1 FERMT2 EFNA3 IL9 PKHD1 CYP1B1 KAT5 SLCO1C1 NFKBIE JAG2 WNT5A RORC SNAI1 ITGB1BP1 RBCK1 IFNB1 NRP1 SCIMP PITX2 BCL6 MARCHF2 THPO OGT ZNF687 PTK2 PRELP ITGB7 SLC22A5 CSF2 USF1 KCNE3 KLHL22 GDF11 BTG2 GNRH1 SLPI PROCR CASP8 RDH16 ADRB2 PLAGL1 ZBTB20 FOXN4 PDGFB DLX5 INHBA TIRAP CCL3L3 PLAAT4 SOX4 LCP2 MAOA PLG ABCB4 PLN PPARD MYOD1 CXCL2 MAP3K2 HJURP LACTB ERBB3 CCR5 NUPR1 ASAH1 PREX1 ZNF277 GDNF FN1 CERK CALHM6 CORT MMP2 BMP4 TNFRSF1A SELENOT ADAM8 PLP1 ZNF711 PF4 SLC17A6 INHA MKNK1 HDAC4 EIF4E AVP ERBB2 IL36B EGR1 RASSF1 P2RY4 PDK4 UCP1 ACKR1 KLF3 POR DNAJB6 BCAR3 TGFB3 ITGB2 TFPI TRADD SMURF1 VTN INSR RNF5 LRRN1 IRF6 PLIN2 ARHGDIG RUNX1 CCR2 PNPLA7 HFE TNFRSF11A NR4A3 MED21 SHC1 SCD5 NFIC TFAP4 GUCA2B NRG2 ZNF24 NSD3 NOSTRIN NGF CD14 C3 JUND CXCL10 METTL3 RNASEL CXCR6 TRAF3IP3 FOXL1 CHD5 LCN2 PLCD1 NFAT5 SKI TSPO AR NME3 CD200 PELI1 RNF141 RPL9 ROR1 JUN SGK1 CUX1 TANK MAFA BMP10 CXCL3 NR2F2 CRYAB HNF1B PRKCZ TFAP2E MEMO1 GIP SPRY1 SKIC2 SEMA3E AATF PDE4B SELL UNC13D KLF14 NFAM1 PIM1 LECT2 KIRREL1 FGFR1 LITAF USP25 ING4 FOLR1 NRTN RB1 IRF2 JAK3 ADGRE2 ABCC9 CFTR NPC1 GABRB2 MAPK9 THRSP APLN ANGPT2 TREM2 NCOA3 CD6 IL11RA CD48 GATA2 ELOVL2 APOC1 DOK3 GSK3B TGFBR2 APOM ETV7 RAC1 AIP CAV2 DIO3 PLCG1 ITCH FGF2 PARG AIRE EFEMP2 SRC CIP2A SOCS1 CALML3 PRKG1 IGFBP3 KDM5B CCL19 SERPINB7 RRAS2 ADAP1 IKZF1 PLAC1 STRN GCH1 KLF4 KY ITGA5 CRHR1 MYH9 HSD11B1 CDX1 GRIN1 CALCA NASP IMMT TGFB1I1 RET CDK20 QKI PLSCR1 PCYT1A KCNK9 CD81 E2F3 FOXA1 FOXP2 PDLIM2 FCGR2A SMARCB1 HNF1A CCDC196 CARHSP1 VEGFA DLL1 CSF1 XRCC6 BCL10 TNC TNFAIP3 SPRY2 TGFBR1 TNFRSF1B PDE4A CHD8 C1QTNF1 MCAM SIAH2 UNC5B BCL2L1 VTCN1 CX3CR1 PECAM1 BCHE CYB5R4 CR1L GRM5 ADIPOQ LIN28A FHL2 NKX2-1 SMAD5 MERTK IL6 CCAR1 NGEF GAD2 PAM WT1 PAX4 DPH5 HDAC3 PPP1CA MAPT SCX ADCY2 MUC2 PGR RNF152 GDF15 PPARG EIF2AK4 MBP CDKN2A DLX1 BSG SND1 ATF2 PIK3CA LILRA3 GPI MYF6 RAF1 NOS3 GCDH TUBB4A HAND2 IFIT1 HPSE IRS2 NCK1 STAT5B FOXO4 IL33 LY6E LRP5 GRB2 NFKBIA GPR15LG SH3TC2 TEAD2 CAVIN2 GSR DUSP6 ADAM12 RTN4 POMC DICER1 MACROH2A1 GPBAR1 STAG3 AKAP12 PTH RAC2 APOE KLF11 TRPM2 PIK3R2 EP300 GPX1 IFNGR1 FANCC MAPK7 CYP1A2 SP1 LILRB1 CCDC88B NFATC2 PAX3 IL7R KLF10 ATG7 IL1R1 THBS4 APP CREB1 SS18 HERC3 IL10 SP100 MRPS18B FGF3 SOX10 NOCT RIPK1 STING1 HSPA6 PIM3 PRR13 IFITM3 GLI1 PTGDR2 RNASE1 RBL1 TFEB CLOCK DNAJB12 MAP2K6 CHI3L1 THBS1 RC3H2 APOBEC1 KMT2D ULBP1 MORF4L1 ADORA2B TGFB2 PLAGL2 KAT2A CD33 FSHR EEF1G CAV1 PPME1 C1QBP TGFB1 KAT6A NELFB ATF5 SNIP1 DPP4 HIC1 NR1H2 MYO6 STX11 SIX1 IL36RN PLA2G6 KCNIP2 SMAD4 IL20 TXLNG SNED1 OSM P2RX7 SOD2 SPI1 HDAC2 IL1RN TFAP2A HOXD13 PKD1 FLI1 IHH CXCL12 ST6GAL1 IFNG STK40 RUNX3 PRMT1 HBEGF CNOT3 KCNJ12 COLQ HP1BP3 NFKBIL1 CTTN ARNT PSEN2 TTN FOXA2 CBX5 PSEN1 ERG RELB NDUFS4 LGALS3 MBD2 S100A4 FEZF1 HDAC7 SLC16A2 S100A8 MRTFB CCN5 NEUROG3 SORL1 OSCAR MEF2D TIMP3 ARNT2 MAP2K3 SLC47A1 USP20 GATA4 MAST2 PRMT2 IL12RB2 TKT CHRNA4 CNR1 PCGF5 ZEB1 ZFP36 PRKAA2 MYOCD UHMK1 SLC1A5 MAFB CD244 EBF1 ORMDL3 NTRK2 ELK1 SIRT6 CXCL14 ITGB1 CEACAM3 TNFSF12 TLR3 PIK3R1 BMI1 ZNF281 EGLN3 TWIST2 KLF15 MAZ ANGPT1 XDH TOR1AIP1 ASCL1 HNRNPU WTAP DCN NOX4 PILRB ADM2 SYN1 MAP2K5 BLACAT1 HSPG2 MOG C5AR2 CWH43 LAMC1 PIP5K1C FAS E2F2 NCR2 RNF187 TRIM72 SMYD5 SMC1B SOX17 DEF6 HRAS MST1 AZI2 VLDLR HHEX IDO1 ACKR2 EGLN2 ERN1 GNB2 NR1H4 GATA6 MEOX2 STK3 CDR2 IFIT2 DDIT4 RIDA ACTA2 TNFRSF4 DDIT3 SP3 STAT5A OTX2 CS FOXF1 ITGAE IL36G ADRA1A NR3C2 KLF2 CDCP1 SPDEF GRN AQP4 USP4 TRPV4 CXCR4 MAPK14 NR3C1 BRD4 COCH IFI16 IL2RG DDOST TFAM RPS6KA3 IFNAR1 IQGAP1 SYN2 ELL2 NFKB1 C1QA GPNMB FAM13A EIF6 PML TNFSF11 TOX CDH2 MDM2 HMOX1 F2RL1 CCDC134 BACH2 NDRG1 C5 RASGRP1 OVOL2 OGA COP1 ARID4B NUCLEOLIN FLT3 SSTR2 WDR41 VCAM1 MYOC MAPKAP1 EIF2AK1 FBXO42 SATB1 LEP GLI3 TNF NFE2L2 E2F1 IL27RA PPT1 IL12B TSC1 SCN1B RHEB CCNT1 FOXI1 BLTP3A CLIC4 PRKN DLX6 ACVR2A SNCA MCF2 CSF3 NKX2-3 LRP6 NR4A2 ATG9B ISG15 LEF1 APEX1 NFATC1 TRPM7 ROCK1 TRAF3 ID1 PRKCQ RGS2 SRF ETS1 FYN SFTPC ACAN MBD3 CBLB SOX7 DUSP9 SIX3 RNF135 TGM2 APOA1 IRF8 PAX7 CD44 NLRP3 ESX1 LGR4 GRP SH3RF1 CX3CL1 CD7 EIF4EBP1 PRKD1 VIP COL7A1 LMTK3 IRAK4 S1PR2 F3 KLRG1 FERMT1 IL1A ADRA1B POU4F1 LGALS9B MUS81 CEBPB CHRNA7 LPIN1 SAR1B NFATC3 SLC2A1 TADA2B RELA ENPP2 ABL1 CCN2 MEIS2 TLR7 KLRB1 AKT2 EPO STAT6 LLGL2 NPM1 CRTC2 CAT PARP14 GBX2 FYB1 HTR7 FGFR2 SPHK1 S100A9 C3AR1 IL17C IL37 ELMO1 MYLIP COL4A3 RAD21L1 TGFA FOXO1 KLF5 BRCA1 DNMT1 SETD7 LGALS1 FOXC2 THRA KLF17 ACSL5 HMGA1 DMRT1 PIK3CB DLG1 CEP290 FRMD8 PGAM2 FOXF2 SOCS6 EPAS1 CLEC4A NGFR CDX2 IGHMBP2 KRT10 NANOG ETV4 PDX1 TAL1 IGFBP1 DDB1 FAU CARD8 PSMB8 ENTPD1 TERF2IP COL18A1 PROC RNF19B FCAR VSIR PPP3R1 OCLN RBPJ EREG PTPN1 SOX12 IGFBP2 IRAK1 GRB14 NODAL RPTOR GTPBP4 AP3B1 EFNA2 GSTO1 HLA-E EN1 HYOU1 WDR73 IL17RA RNASE2 NTRK1 PLCB4 TIA1 MAP2K7 GPR18 UCP3 IL6R XCL1 KHSRP VHL CREM BMP7 KDM1A TESC HOXA7 IRF7 TNFSF18 HOXA9 SYT11 TLR8 EGR4 TLR1 ZMPSTE24 CAMK4 IL22RA1 CCN1 ADAMTS12 TGFBR3 HTT LAMA4 KDM4D TARDBP CITED2 PAX6 ILF3 PPARA GRHL3 IL4R JUNB ITPR1 BCL11B TOPBP1 TAF4 GLI2 HSPB8 OGG1 TRAF3IP2 CTNNB1 A2M ACOD1 MRAS MYRF NR4A1 HGF ACE2 CD99 KLF9 DGCR8 RASGRF2 CRTC1 BARX1 PPM1L RPS6KB2 MXI1 INSIG1 CHD4 SREBF2 E2F4 NR0B1 TP53 S100A6 DYRK1A BTNL2 RPLP0 TRIM28 PROM1 DSCAM TLR6 DKK2 HMG20A UPF2 HOXA10 MAP2K1 IL24 TAB1 PLA2G4A SELENOS TREX1 NFKBIZ F2R KCNIP3 HOXB5 NFKBIB PTCH1 TRIB3 ESRRB GNRH2 VEGFD CDH1 OMA1 BRD9 TOLLIP MAPK12 SREBF1 MAPKAPK2 UBD PDZK1 REL DUSP16 PARK7 ZBTB16 SCD INPP5D ARID1A MED13 BRAF MAPK11 APOC2 ALOX15 TPO CD27 CD38 MAPK1 RHOA OTULIN ZBTB18 FGF1 POU5F1 MYCN H2BW2 FREM1 KCNJ2 SLC5A5 ARHGAP31 MSTN VAV3 PI3 LAT2 CD160 STEAP3 PRDX6 RETN NOD2 ANGPTL2 MAP3K1 WWP2 EFNA4 CDKN1A MTUS1 PTGES PROK1 CYFIP2 BMPER LRRC32 CLEC10A SETD2 PRMT5 PTF1A PDE4D MSX2 HBB FRMD6 REST TRIM27 ATF4 CKAP4 GPS2 EIF2S1 CXCL17 GLIS2 MAP3K7 NFKB2 SIRT3 ACE CYBB GHR NSUN6 KDM6A HIF1A SUMO2 FOS ARHGAP5 KL HBP1 IL26 CD24 DEPTOR SALL4 OSTN ADA FOSL1 IL36A NR1I3 NR0B2 GCG TNFRSF6B TLR2 CBLC TLR5 ITIH1 ZNF217 ITGA11 EPHX2 SHARPIN USF2 RNF138 MXD3 ENG TAFAZZIN LPL MECP2 AGT PAK2 MYBL2 ARID5A MRTFA CLDN2 MRC1 TSC2 TP63 CD8A IL17A OCRL ADORA2A CSNK2A1 RXRB TET2 SERPINA3 GNB1 TRAF6 CCR1 WWTR1 CD4 ADRA1D GPRC5A WLS TCF7L2 SOD1 C5AR1 ARHGEF2 URGCP SLC15A4 AXIN1 UMOD SUMO3 RAB22A CARD9 AMBRA1 HLA-DPB1 MST1R HOXD9 CNR2 NEFL EIF3E CD300C ADAM10 HEMK2 TRIM21 MED12 RARB HRH2 EHF NR2C2 NCR3 EGFR FLT1 LDLR MEX3A COX4I1 RAB7A ALDH1A2 YTHDF1 VDR TWIST1 KAT2B DHX9 GFRA2 DUOXA1 MMP9 INHBB DUSP1 NR1I2 BMP15 CD86 CST4 DRD5 PLAG1 PRL HDAC6 HSPD1 RIGI IKBKG SERPINA4 CD274 ID3 ZFHX3 SNW1 IGF2BP1 ABCD1 IL36R EOMES SETX RXRG BCL2L14 TXNIP AHR GNAQ PRKAA1 RHOJ SDHA CNTF TEAD4 CASP1 PHLPP1 CLEC6A HNRNPM UGDH SERPINE2 ZCCHC7 ATN1 IKBKB RIPK3 GATA1 BMP6 TEAD3 PTH1R BCL3 IRGM IL27 TERT FASN RECK TEK SERPINF1 DUSP5 USP1 AIM2 TOB2 IRF1 MC1R SRSF2 YOD1 GNA15 DCLK1 THRB MYC PAX2 MNT PLAT HNRNPA0 PSMB11 GSTP1 WNT3A PDCD5 FLCN IL1RAP MED1 BCOR LCAT RNF31 HOXC9 FEV HSD17B10 F2 ABCC4 NCR1 NLGN1 UNC93B1 LYL1 CLEC4D ESRRA JAG1 BRD2 MAPK13 CASR IKZF2 SKP2 DEPDC1 PPARGC1A MEF2A MAPK8 DIO2 SNRPB

Column: 41598_2024_53578_MOESM3_ESM.xls-Supplementary_Table_3-Supplementary_Table_3_Predicted_upstream_regulators_molecular_type_and_target_molecules_in_P-_vs_NB
Genes (1752): IL2RG TEAD2 ELK1 CNR1 UPF2 CCDC196 CD14 KLHL13 MYBL2 DLL4 PRKCD SPI1 MAPK3 ARID1A TANK MIB1 APC ADA CUL1 COP1 F7 SFRP4 EDNRA CDK9 ALOX15 ZNF423 WDR41 KDM5B EPO NAMPT SF3B4 NFKBIE CXCL14 SIAH2 CRTC3 HSD17B4 MED13 CDKN1A HDAC2 POSTN SIGLEC9 EIF4A3 GRP BANP GDF2 PDE4A ANGPT2 DICER1 CRTC1 CTCF FGF10 GNB1 RELA HES1 NRIP1 MMD PLAU KLF3 ETS2 FZD4 MYLIP TGFA F2 KHSRP FOXF1 EGR3 GPER1 ST6GAL1 CSF2 PNPLA7 IRAK3 CNOT9 IHH NR1H4 CYP1A1 ZNF613 ADAM17 TREX1 CDH3 HEMK2 CCND1 CYP1B1 CSNK1A1 PRDX2 FOXP4 ADIPOQ PLA2G4A CDK2 KDM6A MYEOV NR1H2 ZC3H12A FERMT1 KDM4A MST1 RUNX1 MAFB WNT3A PPP3CA FFAR3 NDST1 KRT17 TLR8 SLC17A6 KIT PTBP1 RAB27A THRSP AMBRA1 TAL1 TEAD4 DNMT3B FARP1 KLF16 SBDS NCR2 JUNB ATP2A2 KAT2B TENM1 SS18 HOXA10 IL19 FILIP1 PRKCE GRB2 CEL BCL2L1 NR2F2 P2RX4 MAP2K3 CEBPD FLT4 LTA ING4 KLF12 PTGS1 TLR9 LAMA4 ECM1 DCN C1QA RARB TARBP2 TOPBP1 CYBB HSPA9 CDCP1 STK4 A2M MAPT NUCLEOLIN TET2 DEPTOR JAG2 HNRNPH1 MMP9 IL27RA TFAP2B CIRBP TFAP2A RRP1B EGR2 SMARCA4 IL1R1 USP29 MAVS HNRNPM CXCL8 GDF11 RAG2 SMARCA5 BCAR3 RPS6KA5 CHD7 COL5A1 ATF4 CBR1 BDKRB2 NHERF2 LILRB1 EREG SLC15A4 SKIC2 STING1 H2AZ1 OMA1 GPNMB ST6GALNAC1 SIRT1 CYGB TMTC3 PLG FCAR DIO2 ITGB1BP1 VEGFA SENP7 FAU PHLPP2 CDH2 CNOT3 NFKB2 PPP1CA PROM1 FTO NR1H3 S100A4 PDLIM1 TP53BP2 ABCB4 ZBTB20 JMY PCGF2 DHX9 BRCA1 SIGLEC7 EBF1 MDK TSC1 IFIH1 CLOCK DLX1 POLE2 HFE MED21 RPL21 SLC7A11 ERCC5 RUNX3 CAV2 AKIRIN2 NOX4 SPRY2 INPP5F GATA1 THRA SNRPB IRF6 PTGES SOX18 RETNLB NCOR1 SETD1A NANOG IL4 SERPINA6 LRP1 SMAD1 MAFA DPP4 YBX1 CD274 SREBF2 EGF HDAC1 GSN GATA4 PML PRDM2 CLEC4E NRG2 MYF6 APP MAST2 LATS1 KLHL9 PPP2CA CD28 MKNK1 ABL1 HIPK2 CDK8 RBBP9 REL TFAP2E MRAS CDCA3 CRHR1 PDE3A PMS2 EFNA2 VLDLR MUCL1 AGTR1 VSIR RARA WWTR1 NR2E1 CCR6 PTOV1 ABCD2 FLI1 RNF138 HNF1B OGT IKBKG PIK3R1 NTRK2 PNO1 SREBF1 MECP2 PGAM2 PAK1 MAP2K5 NTN1 CHD5 RNF152 SCD ACSL4 EFEMP1 BCL11B PPARA KRAS MYCN SCARB1 GFI1B OSM SOX11 TGIF2 SMC3 RTKN COLQ PKHD1 MET MAOA NKX1-2 TWIST2 SERPINB7 ZNF281 KNG1 DNAJB4 HDAC6 DAB2IP USP35 ZNF106 APOBEC1 NPPA CD69 SQSTM1 PHLPP1 TIRAP CDC45 AQP4 PDHA1 LLGL2 SERPINH1 PRKAA2 ITGA5 HMOX1 CTBP2 TNFSF14 SRA1 MAEL ARNT2 IGF2 SCX TRIM8 DCLK1 BACH2 SMARCB1 GPRC5A CCN2 ESR2 IKBKE TLR7 MTPN IRF5 JUND PRKCZ SRSF2 CTDSP1 NOTCH3 DRD2 VWA8 SOX4 ZIC5 GCG PLAG1 MYRF GNAI2 TGFB1 HNF4A SGK1 ESRRB JAK2 HNRNPA2B1 TLR3 PIN1 KLF5 REST FERD3L TESC PRDX6 VIRMA LMO2 KLF17 DSTYK ZNF382 ADCYAP1 MEX3A PIK3CB MAPK7 PTHLH DUOXA1 DGKZ CCBE1 TAB1 TFF2 PSMB8 UNC93B1 NR2F6 VHL EDN1 POU5F1 SLC27A6 DYRK1B APEX1 CAVIN2 SNCA CSF3 PGR CMTM8 SNED1 BMPR1A CBX7 PDE4D GBX2 ACOD1 AIP GNPTAB PTPRU IFRD1 TLL1 NR4A3 GABARAPL1 FCGR2A IFNAR1 HSPB8 CASR COL4A3 TRIM33 ZFHX3 NFIL3 MYOD1 MUC2 SPP1 INSIG1 LIPC TNC PROK1 PADI2 NUPR1 THPO FCGR2B PTPRB ERG SNAI3 HMGB2 SIX1 HOXC8 NF1 GLIPR1 NRP1 HYOU1 MMP3 DNMT1 COL18A1 SCYL2 EGLN2 NFATC3 ARID3A IL26 LRP6 FLCN IDH2 NEFL CCDC88C EGLN1 CUL7 CGA TP63 ITGAV ALKBH5 LDLR ELAVL1 JAM3 IL10RA LDB1 TSC2 HNRNPK PDPK1 LIMA1 TUBB4A SYN2 ZNF711 EP300 WNT1 IGHMBP2 HPSE ADAMTS7 EIF2AK4 GRN ADCY2 BMP2 LAMC1 DACH1 MEF2D BRD2 ANXA2 H1-10 OLR1 IGF1 CCAR2 IRAK4 MTDH CCL2 NME2 IL18 SMPD3 LGR4 PARG BMPER MKRN1 RNF141 ARHGAP29 MEIS2 ACKR3 LIF IL24 PAX3 NR4A1 CD300C RRAS2 SCD5 DVL1 GH1 NFKBIL1 FEZF1 MMP2 ANTXR2 URGCP SUMO3 GPBAR1 WTAP MAP2K2 ID1 MAP2K1 SOCS6 NIBAN2 AAMDC ARL5B RIPK2 STK38 RBCK1 DEF6 NR5A2 MAPK9 ATG9B BARX1 CALCOCO1 AREG SOX3 NEK7 MAPK12 ADRA1A E2F3 ATP8A2 POLR2A HDAC7 RIPK1 USP36 NFKBIA MXD3 CD9 CDH1 LOXL2 SOX2 IL20 MAML3 APOC2 CCDC62 HNRNPA1 IDO1 BCL3 KDM3B IL13 INHA RARG DSCAML1 EGLN3 PPARG GRB14 GRIN1 RETN MTO1 COX4I1 FBXO42 GPR15LG CDC73 TBXA2R SFTPA1 NFKB1 PIM2 USF1 FERMT2 TNFSF12 H1-2 UCP3 TCF7L2 PFKFB3 MSI2 PARPBP FREM1 TNFRSF6B PRKG2 SERPINA3 RC3H2 PLAGL1 ROCK1 IGFBP1 STAT5A FN1 NDRG1 IL6R TEAD3 RPL9 MEF2C TUBG1 STAT6 PTGFR CCNT1 GLI1 GLIPR2 JAK3 ANGPTL2 GLI3 HOXA7 MEMO1 NR0B2 CCND2 CDK5 CHADL RAF1 MORF4L2 BCHE EIF4EBP1 CDK20 KCNJ2 SORT1 CLEC4A PLCE1 ADAM10 KLF8 VCAM1 SRF IL10 MEF2A NSUN6 SUMO1 F2RL1 NKX2-3 CEBPA PTK2 GUCA2B VEGFD CLDN7 HECTD2 WAPL PCDH11Y PTGER4 ITGA3 CCN3 CAMP PDZK1 VCAN CTBP1 DUSP1 SMAD4 FAT1 LIPE NKX2-1 EFNA4 ARHGAP31 RBL1 ERBB4 TREM2 EFEMP2 LIN28A PELP1 COCH SFRP1 HOXC6 HGF IFI16 CKAP4 IRGM SPOP FZD7 LACTB SPZ1 CUEDC2 TCF20 RCAN1 PLCB1 ESRRA SEMA6A ADORA2A EFNA1 NR3C2 VAV3 AR CDX2 ERFE UHRF1 IL6 TNIP3 SASH1 PLSCR1 AP3B1 C3 FOS SP3 PRMT5 DUSP9 NOS3 CCR2 DLL3 PDK4 MUS81 NPPC PRNP PPARD PCBP2 TKT TLR1 PARP14 KLF11 NCOA1 MC1R CNTF IRS2 HP1BP3 PRMT2 WNT4 HJURP RASGRF2 SIN3B TP73 DEFB114 SAV1 ADGRF5 VTCN1 AKAP12 HSF4 GSR IL4R EBI3 IL17A USP1 SOCS1 DYSF KMT5B MTA1 ARHGEF2 IL33 CASP1 HNF4G XIAP IQGAP2 RXRG CDKN2A PRKACA USP28 PRDM1 NR3C1 TCF4 BAG1 ALDH1A2 PRDM5 AKT2 DNAJB12 IRF2 PPP1R26 PLAUR SLC12A6 ADAM12 FREM2 PDGFC ATG7 DPAGT1 CDR2 CTNNB1 PROCR MAML1 VRK2 HDAC3 PPP3R1 ADRA1D ARNT HOXA4 FGFR4 ARHGAP5 ARFGEF2 IGFBP7 MED7 RNASE1 IL17RA SOX7 IL12B SMAD3 SOX17 WASF3 RBP2 ATP4A GPS2 TNFRSF11A MAPK14 MCF2 UNC13D USP39 NCK1 FAS NCSTN LCOR NFATC2 FANCC VAV2 FGF1 MBD3 WNT5A IQSEC1 HNRNPU UMOD LASP1 GPI UNC5B FOXL1 ACTN4 ERF NKX3-2 YOD1 TAS1R2 ZNF687 PCGF5 SLC27A2 EN1 SKI PRL HERC3 GLI2 SOD2 PTBP3 MED13L KL CREBBP EDN2 ZBTB16 ADRA1B RPS6KA3 NGFR TEK BMP6 CXCR4 PITX2 FABP4 GJB2 WT1 EDN3 HVCN1 ZNF750 CD36 LMTK3 CD40LG CHCHD10 DDIT4 EXOC8 CLIC4 KRT10 APOC1 WBP2 IL2RA APOA1 BHLHE40 AQP11 IL36B FGFR2 TTYH1 IGFBP2 PLAT CHCHD2 MAP2K6 RBMS3 GDF15 IKBKB NKX3-1 POMC CXCL12 MB TTN ERBB3 S100A9 DACT3 SURF4 DLX5 VASP HNRNPA0 RND3 TERT MBD2 CLDN2 FOXL2 ZBTB10 AGPAT2 EOMES CISH SPDEF PDS5B MRTFA JAG1 SLPI PPIF PDX1 FANCA PXDN GFI1 CCN5 RASAL2 KLF1 RNF31 GUSB GLB1 MNT ROR1 IQGAP1 BMP7 CREB1 RASSF1 FKBP4 CRH OCRL LTBP4 CARD9 NSD3 CTSG PAX1 CEBPB ITGB1 SI SCRIB PTCH1 QKI H2BW2 ASAH1 RET SFTPC RAB2A MSX2 MYO6 BCOR SERPINF1 FGF19 NUMB CNR2 TEAD1 G6PD SSRP1 FDCSP RPLP0 OGG1 S100A6 TIMP3 LRRC32 S100A8 POU4F1 THBS4 AKT1 E2F1 KCNE3 TIA1 NOG USP4 SMAP2 NGF CASP8 DOK2 OTULIN BSCL2 INS FGF18 ASCL5 NEUROD4 TCIM RB1 CAV1 AHNAK ADAM8 PRKAG3 GPR18 HOXB13 NTNG2 PARK7 CBX5 PAM CDC14A CREM PRKG1 DMRT1 CEP290 SALL4 EFNA3 CD47 PSEN1 ELP3 BRAF BLTP3A ARHGDIG ALB NLGN1 SNAI2 HTT RNF20 TLR2 FOXO1 NFIC MAP3K8 FGF9 AVP NPC1 ADAMTS12 IL12A RORC ABCD1 CDH4 BCL6 PRKN MGA ZDHHC2 PRKAA1 KMT2D TP53 SRC TUBB1 CCDC3 KCNK9 DOK3 EPAS1 PIK3CA CD99 PAX4 GNAQ IRF4 CNOT12 HCAR2 GNAS IGF2BP1 FANCG TUSC3 TUG1 GRK3 CUL4B GSTO1 EFNA5 ESX1 EGFR STK3 ATN1 HLX F3 IL1A RPS6KB1 ACVR2A FGF8 CD40 PRC1 PRELP MIEF2 CCND3 NASP OSCAR CRYAB TFF1 PSMB11 PLA2G2A YAP1 KCTD9 WNT7B HAND2 CD38 MAP3K7 PTF1A ACTA2 APOM MITF PPP4R3B TCF7 ACIN1 NINJ1 NLRP3 BNIP3L TRPM7 NRAS HOXA5 TNFSF13B MAPK11 RPTOR PDLIM2 TREM1 DUSP5 APBA3 HRAS LCN2 F2R EIF4EBP3 CX3CR1 MYD88 CIP2A DLX6 MFGE8 STAT1 PPT1 NME1 GATA3 NFE2L2 TNFSF11 ATAD2 NSMCE3 RPRD1B ITGB2 CWH43 FRMD6 USP18 IL5 ASPM NPM1 BMP4 CST4 HIF1A EIF2AK1 PKD1 POU2F1 HDAC4 HPS1 CRTC2 EIF2AK2 TGM2 HOXB4 LMNA P2RY4 METTL1 HIF3A RHOJ SYN1 FUBP3 SETBP1 HDAC8 SETD7 PTAFR GDF9 ACOX1 MGAT3 STX2 BLACAT1 MARCHF2 FASN FOXM1 MST1R ARRB1 OVOL2 UBQLN1 FOXC2 NCOA4 TFDP1 NCOA3 FGFR1 LPL CARD8 ACSL5 KLF6 GSK3A NEK6 AGK DSCAM PIM1 SP110 FANCL TUT1 MEOX2 CHI3L1 EBF3 RFC4 KAT5 MRPS18B RELB TCF3 FGFR3 NFAT5 MAP3K1 KDM1A PLCG1 FOXI1 STAT3 MMP1 MMP8 HDGF EZH2 NEDD4 HNF1A ZBTB18 KCNJ12 TAFAZZIN EPOR NEUROG2 CD3E TRIM24 SOX10 SERPINE1 AGT IRF1 SIX3 ELL2 INSR PABIR1 IL36R HMGB1 PODXL NCOA2 KDM8 SHARPIN STRN CYP27B1 SLC1A5 MYC OSMR CX3CL1 GNA15 ESR1 ANKH ITGAM HMGA1 KDM4D NEUROG1 APOL1 UBE2E3 SULT2B1 NSRP1 GRK2 MRTFB SUPT16H STK11 FGF21 FANCE CACNA1C ANGPT1 TRIB3 CLDN1 ID2 ELOVL2 RXRA SIRT6 CALCA TOLLIP IRF7 IRF2BP2 TFAP2C LUC7L3 NCOR2 DEPDC1 CCN1 C5 MIA IRX5 SMC1A PTH1R EEF1G EHF ACVR1 TRAF6 PPRC1 SEMA3E MCAM CHD1 SLC22A5 MAZ LYL1 MLX FOXN4 IL22 DDIT3 EGFL7 PROKR1 CHKA PRSS8 ID3 CDC25B NR4A2 EIF4EBP2 MPL SP100 KLF2 TGFBR2 ACE2 THEM4 PPID PAX7 CITED2 IL36G MYB IFITM3 TBX5 IL27 MASTL AIM2 E2F4 PPM1L PTH NPSR1 ZMIZ2 MIF RHOA MYH9 SMURF1 NOTCH1 FRMD8 FGF2 OGA NR2F1 NRXN1 IFNB1 PI3 KMT2A POU2F2 NFATC1 FOXP3 CYP1A2 BEST4 PYGO2 SHH NR2C2 CHEK1 CYFIP2 FOXA2 ETV4 UBA2 CDC42 EPHB4 MUC1 NR1I3 ZNF217 DLL1 XDH MED17 HBB CSF1 NEIL2 ABCA1 PTPN2 BCL2L14 XPA GPR65 SOX9 MCM10 SMYD5 NCOA5 RHBDD1 MTUS1 MSGN1 MYOCD LILRA3 ZNF521 TAF4 HSF1 APLN HBEGF GJA1 MAML2 ITPR1 SLC2A1 CUX1 IL2 RDH5 CLEC6A RBBP7 CSF1R CXCL2 ENG KIF23 GPR174 HIC1 EIF3I HEXIM1 NEUROG3 TARDBP HBP1 KCNJ10 G0S2 PCYT1A BSG CERK PTGS2 IGF1R INHBA TCF12 FBXO32 BMI1 KAT2A TFAP4 NRG1 DTNBP1 FGF7 NR1I2 CRBN TRAF3IP2 ZIC1 IFNG ETV1 S1PR2 USP14 FEM1A TSPO TRPC3 SOX6 SPON2 NFAM1 DYRK1A EHHADH METTL3 YTHDF2 TOX CCDC12 HMG20A HOXC9 BRD4 FOXP2 TRMT13 ELF3 GLIS2 A1BG RUNX2 THBS2 FAM120B TNF FUBP1 ZNF536 ADORA2B GDNF TNFAIP3 SEMA7A RAC1 WDR48 ZFP36 GUCY2C PRMT1 EZR WWC1 MED16 TRPC1 PRKCB GPC3 MXI1 CFTR NME3 SORL1 AKAP8 KLF9 ITGB6 RNF5 GPR84 RB1CC1 EIF4E CD44 TGFB2 CYSLTR1 RNASE2 GIP IL1RAP ACKR1 BDNF HOXA9 CARHSP1 RBMS1 SERPINA4 IFIT1 PLD1 SETD2 SMAD5 IL22RA1 RBPJ YBX3 STAT5B HSPG2 FBXL8 BMP15 IL9 ZMPSTE24 FGF3 PTEN RNASEL RORA MAPK1 PDCD4 PAX6 GABBR1 TRIM21 TFPI PLN SPARC MAP2K4 FOXC1 DNASE2 TFEB HNRNPAB ERBB2 SP1 IKZF1 SERPINE2 MAPKAPK2 RXRB ADAP1 KLF4 SCN1B SERPINC1 CHRNA4 GKN1 IL37 UBE2I ADGRE2 PIK3R2 TOR1AIP1 HOXA13 LEP SLAMF6 LPIN1 STK40 RTN4 MACROH2A1 FEV LRRN1 HDC ABCC4 KDM3A RGS2 FLT3 THY1 NEDD9 IL12RB2 PNN PRKACB MUC4 ESRRG TGFBR1 EHD1 STAP2 SLC16A2 MPC1 CSNK2A1 GABARAPL2 MARCKSL1 RAX BMPR1B GNA14 ATOX1 MRGPRX3 ENO1 VTN SSTR2 CSNK2B GHRHR UCP1 ZEB2 DGCR8 TRAF3 KITLG DLK1 FOXR2 ATE1 EPHX2 YY1 DNMT3A TOB2 FOXA1 PUS1 FA2H MORF4L1 ZNF276 LHX1 CDH13 SNAI1 ARID2 CSHL1 APOE EIF5A2 CIC TGFBR3 CDX1 PARP1 PALMD SEL1L SMAD7 GRIP1 HADHA EGR1 IRS1 TWIST1 LY6E GABARAP FLT1 RAB7A TRADD FOXF2 RDH16 SND1 MED1 CLEC4D USP20 GAST SOCS3 NOTCH4 ETS1 SIM1 PPARGC1A UHMK1 GPX1 IL1B NR0B1 AZGP1 ACVRL1 GSK3B BCKDHA MAP2K7 XPO1 DDB1 FHL2 MAPK8 RNASEH2B SATB1 GTPBP4 SPRY1 ILKAP PRKD1 HSD17B10 C1orf35 VGLL4 PRKCA ADAMTS18 TLR4 PROC FOXO4 FZD8 RAP1GDS1 VIP PDK1 SORCS3 DLGAP1 CORO6 GABRB2 GNRH1 FOXO3 TICAM1 EPCAM PPP4R3A ASCL1 TRPV4 IKZF3 IL11 ZNF24 KDM6B VWF RHEB SMAD2 CLEC7A HMMR GRIN3A RPL39 PTPN6 ATP6V0D2 EXT1 APBB1 SUZ12 CENPN E2F2 KPNB1 PLAAT4 SNW1 SRGAP1 SNRK NOTCH2 S1PR1 FABP3 PREX1 IL36A PTGDR2 VDR BARX2 CXCR2 PF4 LRBA PSENEN PYCR1 NGEF HYAL1 UBD PLAC1 CYP19A1 ZMIZ1 LIN28B PDGFB AHR PLXNA4 DIO3 SCIMP ETV7 NODAL ETV5 HDAC5 GSTP1 PPP2R3A ZBTB17 ACE RAB11FIP1 PTGER2 CCL20 PAX2 RBM14 LY6K HSPD1 CHUK CXCL3 TIMP1 FAM13A JUN CHD4 JARID2 CXCL17 STAU1 FOXQ1 RIGI IFNLR1 HTR1A AIRE LEF1 TGFB3 PLCD1 THRB AHSG PAIP2 SPHK1 ORMDL3 SUMO2 BMP10 GATA6 SELENOS
